Source: Rummagene, which extracts columns of genes from supplementary tables. Genes are given as human symbols even where the study used another organism, and not in the table's order.

Genes (43): AKT2, ALK, AR, ATM, BRAF, BRCA1, BRCA2, CCND1, CCND3, CCNE1, CDK4, CDK6, CHEK1, CHEK2, EGFR, ERBB2, ERBB3, ERCC2, ESR1, FGF19, FGF3, FGF4, FGFR1, FGFR2, FGFR3, FGFR4, JAK2, KIT, KRAS, MDM2, MDM4, MET, MYC, MYCN, NRAS, PDGFRA, PDGFRB, PIK3CA, PIK3CB, PTEN, RAF1, RET, RICTOR
Column: 13073_2022_1104_MOESM9_ESM.xlsx-Sheet_1-Table_S7_P-values_for_the_CN_gain_comparsion_between_HLBCs_and_MSKCC_cohorts
Caption: HLBCs, P < 0.01, Fisher’s exact test. All P-values are reported in Additional file **9**  Additional file 9: Table S7. P-values for the CN gain comparison between HLBCs and MSKCC cohorts

Genes (226): ABL2, ACVR1B, ADGRA2, AKT1, ALK, AMER1, ANKRD11, APC, ARAF, ARFRP1, ARID1A, ARID1B, ARID2, ASXL1, ASXL2, ATM, ATR, ATRX, AXL, BAP1, BARD1, BCL2L11, BCL2L2, BCL6, BCOR, BCORL1, BCR, BRCA2, BRD4, BRIP1, BTK, CALR, CARD11, CARNS1, CASKIN1, CBFB, CBL, CDH1, CDK12, CDKN1A, CDKN2A, CHD2, CHD4, COP1, CREBBP, CTCF, CTNNA1, CUX1, CYLD, DDR2, DDX41, DICER1, DNASE1, DNMT3B, DOT1L, EGFR, EIF4A2, EIF5A, EMSY, EP300, EPHA7, EPHB1, ERBB2, ERBB3, ERCC2, ERCC4, ESR1, ETS1, ETV5, FANCA, FANCC, FANCD2, FANCF, FAT1, FGF19, FGF2, FGF5, FLCN, FLT1, FLT3, FLT4, FOXA1, FOXL2, FUBP1, GABRA6, GATA1, GATA3, GATA4, GNAS, GRIN2A, H2AC7, H2BC3, H3-3A, H3-4, HOXB13, HSD3B1, HSP90AA1, IDH2, IGF1, IGF1R, IKBKE, IL7R, INPP4A, IRS2, JAK1, JAK3, KDM5A, KDM5C, KDM6A, KEL, KIT, KMT2A, LAMP1, LATS1, LATS2, LRP1B, LZTR1, MAGI2, MAP2K4, MAP3K1, MAP3K13, MAP3K4, MED12, MGA, MLH1, MLLT3, MPL, MSH2, MSH3, MSH6, MST1R, MYB, MYCN, NBN, NCOR1, NF1, NF2, NFE2L2, NOTCH1, NOTCH2, NOTCH3, NOTCH4, NRG1, NTRK1, NUTM1, PAK1, PALB2, PDGFRA, PIK3C3, PIK3CA, PIK3CB, PIK3CD, PIK3R1, PIK3R3, PLCG2, PLK2, POLD1, POLE, PPARG, PPP2R1A, PPP2R2A, PRDM1, PREX2, PRKN, PTCH1, PTEN, PTPRS, PTPRT, RAD51C, RAD51D, RAF1, RANBP2, RASA1, RB1, RECQL4, REL, RHEB, RICTOR, RIT1, RNF43, ROS1, RPS6KA4, RPS6KB1, RPTOR, RUNX1, SDHA, SDHD, SETD2, SF3B1, SH2B3, SHQ1, SLIT2, SLX4, SMAD2, SMARCA4, SMC1A, SOX17, SPEN, SPOP, SPTA1, STAG1, STAG2, STAT4, STAT5A, STAT5B, TAF1, TBX3, TCF7L2, TENT5C, TET1, TFE3, TGFBR2, TMEM127, TOP2A, TP53, TRAF7, TSC1, TSHR, WT1, XIAP, XPO1, XRCC2, YES1, ZFHX3, ZNF217, ZRSR2
Column: 13073_2022_1104_MOESM6_ESM.xlsx-HLBCvs0MC-Table_S4_P-values_for_mutation_distribution_comparison_between_HLBCs_and_MSKCC_Cohorts
Caption: HLBCs-1 were more like HER2-negative BCs than HLBCs-2N and HLBCs-2E (0 vs 3 vs **6**)  Additional file 6: Table S4. P-values for mutation distribution comparison between HLBCs and MSKCC Cohorts

Genes (227): ABL2, ACVR1B, ADGRA2, AKT1, ALK, AMER1, ANKRD11, APC, ARAF, ARFRP1, ARID1A, ARID1B, ARID2, ASXL1, ASXL2, ATM, ATR, ATRX, AXL, BAP1, BARD1, BCL2L11, BCL2L2, BCL6, BCOR, BCORL1, BCR, BRCA2, BRD4, BRIP1, BTK, CALR, CARD11, CARNS1, CASKIN1, CBFB, CBL, CDH1, CDK12, CDKN1A, CDKN2A, CHD2, CHD4, COP1, CREBBP, CTCF, CTNNA1, CUX1, CYLD, DDR2, DDX41, DICER1, DNASE1, DNMT3B, DOT1L, EGFR, EIF4A2, EIF5A, EMSY, EP300, EPHA7, EPHB1, ERBB2, ERBB3, ERCC2, ERCC4, ESR1, ETS1, ETV5, FANCA, FANCC, FANCD2, FANCF, FAT1, FGF19, FGF2, FGF5, FLCN, FLT1, FLT3, FLT4, FOXA1, FOXL2, FUBP1, GABRA6, GATA1, GATA3, GATA4, GNAS, GRIN2A, H2AC7, H2BC3, H3-3A, H3-4, HOXB13, HSD3B1, HSP90AA1, IDH2, IGF1, IGF1R, IKBKE, IL7R, INPP4A, IRS2, JAK1, JAK3, KAT6A, KDM5A, KDM5C, KDM6A, KEL, KIT, KMT2A, LAMP1, LATS1, LATS2, LRP1B, LZTR1, MAGI2, MAP2K4, MAP3K1, MAP3K13, MAP3K4, MED12, MGA, MLH1, MLLT3, MPL, MSH2, MSH3, MSH6, MST1R, MYB, MYCN, NBN, NCOR1, NF1, NF2, NFE2L2, NOTCH1, NOTCH2, NOTCH3, NOTCH4, NRG1, NTRK1, NUTM1, PAK1, PALB2, PDGFRA, PIK3C3, PIK3CA, PIK3CB, PIK3CD, PIK3R1, PIK3R3, PLCG2, PLK2, POLD1, POLE, PPARG, PPP2R1A, PPP2R2A, PRDM1, PREX2, PRKN, PTCH1, PTEN, PTPRS, PTPRT, RAD51C, RAD51D, RAF1, RASA1, RB1, RECQL4, REL, RHEB, RICTOR, RIT1, RNF43, ROS1, RPS6KA4, RPS6KB1, RPTOR, RUNX1, RUNX1T1, SDHA, SDHD, SETD2, SF3B1, SH2B3, SHQ1, SLIT2, SLX4, SMAD2, SMARCA4, SMC1A, SOX17, SPEN, SPOP, SPTA1, STAG1, STAG2, STAT4, STAT5A, STAT5B, TAF1, TBX3, TCF7L2, TENT5C, TET1, TFE3, TGFBR2, TMEM127, TOP2A, TP53, TRAF7, TSC1, TSHR, WT1, XIAP, XPO1, XRCC2, YES1, ZFHX3, ZNF217, ZRSR2
Column: 13073_2022_1104_MOESM6_ESM.xlsx-HLBCvs0UC-gene
Caption: HLBCs-1 were more like HER2-negative BCs than HLBCs-2N and HLBCs-2E (0 vs 3 vs **6**)  Additional file 6: Table S4. P-values for mutation distribution comparison between HLBCs and MSKCC Cohorts

Genes (227): ABL2, ACVR1B, ADGRA2, AKT1, ALK, AMER1, ANKRD11, APC, ARAF, ARFRP1, ARID1A, ARID1B, ARID2, ASXL1, ASXL2, ATM, ATR, ATRX, AXL, BAP1, BCL2L11, BCL2L2, BCL6, BCOR, BCORL1, BCR, BRCA2, BRD4, BRIP1, BTK, CALR, CARD11, CARNS1, CASKIN1, CBFB, CBL, CDH1, CDK12, CDKN1A, CDKN2A, CHD2, CHD4, COP1, CREBBP, CTCF, CTNNA1, CUX1, CYLD, DDR2, DDX41, DICER1, DNASE1, DNMT3B, DOT1L, EGFR, EIF4A2, EIF5A, EMSY, EP300, EPHA7, EPHB1, ERBB2, ERBB3, ERCC2, ERCC4, ESR1, ETS1, ETV5, FANCA, FANCC, FANCD2, FANCF, FAT1, FGF19, FGF2, FGF5, FLCN, FLT1, FLT3, FLT4, FOXA1, FOXL2, FUBP1, GABRA6, GATA1, GATA3, GATA4, GNAS, GRIN2A, H2AC7, H2BC3, H3-3A, H3-4, HOXB13, HSD3B1, HSP90AA1, IDH2, IGF1, IGF1R, IKBKE, IL7R, INPP4A, IRS2, JAK1, JAK3, KAT6A, KDM5A, KDM5C, KDM6A, KEL, KIT, KMT2A, LAMP1, LATS1, LATS2, LRP1B, LZTR1, MAGI2, MAP2K4, MAP3K1, MAP3K13, MAP3K4, MED12, MGA, MLH1, MLLT3, MPL, MSH2, MSH3, MSH6, MST1R, MYB, MYCN, NBN, NCOR1, NF1, NF2, NFE2L2, NOTCH1, NOTCH2, NOTCH3, NOTCH4, NRG1, NTRK1, NUTM1, PAK1, PALB2, PDGFRA, PIK3C3, PIK3CA, PIK3CB, PIK3CD, PIK3R1, PIK3R3, PLCG2, PLK2, POLD1, POLE, PPARG, PPP2R1A, PPP2R2A, PRDM1, PREX2, PRKN, PTCH1, PTEN, PTPRS, PTPRT, RAD51C, RAD51D, RAF1, RANBP2, RASA1, RB1, RECQL4, REL, RHEB, RICTOR, RIT1, RNF43, ROS1, RPS6KA4, RPS6KB1, RPTOR, RUNX1, RUNX1T1, SDHA, SDHD, SETD2, SF3B1, SH2B3, SHQ1, SLIT2, SLX4, SMAD2, SMARCA4, SMC1A, SOX17, SPEN, SPOP, SPTA1, STAG1, STAG2, STAT4, STAT5A, STAT5B, TAF1, TBX3, TCF7L2, TENT5C, TET1, TFE3, TGFBR2, TMEM127, TOP2A, TP53, TRAF7, TSC1, TSHR, WT1, XIAP, XPO1, XRCC2, YES1, ZFHX3, ZNF217, ZRSR2
Column: 13073_2022_1104_MOESM6_ESM.xlsx-HLBCvsHLUC-gene
Caption: HLBCs-1 were more like HER2-negative BCs than HLBCs-2N and HLBCs-2E (0 vs 3 vs **6**)  Additional file 6: Table S4. P-values for mutation distribution comparison between HLBCs and MSKCC Cohorts

Genes (229): ABL2, ACVR1B, ADGRA2, AKT1, ALK, AMER1, ANKRD11, APC, ARAF, ARFRP1, ARID1A, ARID1B, ARID2, ASXL1, ASXL2, ATM, ATR, ATRX, AXL, BAP1, BCL2L11, BCL2L2, BCL6, BCOR, BCORL1, BCR, BRCA2, BRD4, BRIP1, BTK, CALR, CARD11, CARNS1, CASKIN1, CBFB, CBL, CCND3, CDH1, CDK12, CDKN1A, CDKN2A, CHD2, CHD4, COP1, CREBBP, CTCF, CTNNA1, CUX1, CYLD, DDR2, DDX41, DICER1, DNASE1, DNMT3B, DOT1L, EGFR, EIF4A2, EIF5A, EMSY, EP300, EPHA7, EPHB1, ERBB2, ERBB3, ERCC2, ERCC4, ESR1, ETS1, ETV5, FANCA, FANCC, FANCD2, FANCF, FAT1, FGF19, FGF2, FGF5, FLCN, FLT1, FLT3, FLT4, FOXA1, FOXL2, FUBP1, GABRA6, GATA1, GATA3, GATA4, GNAS, GRIN2A, H2AC7, H2BC3, H3-3A, H3-4, HOXB13, HSD3B1, HSP90AA1, IDH2, IGF1, IGF1R, IKBKE, IL7R, INPP4A, IRS2, JAK1, JAK3, KAT6A, KDM5A, KDM5C, KDM6A, KEL, KIT, KMT2A, LAMP1, LATS1, LATS2, LRP1B, LZTR1, MAGI2, MAP2K4, MAP3K1, MAP3K13, MAP3K4, MED12, MGA, MLH1, MLLT3, MPL, MSH2, MSH3, MSH6, MST1R, MYB, MYCN, NBN, NCOR1, NF1, NF2, NFE2L2, NOTCH1, NOTCH2, NOTCH3, NOTCH4, NRG1, NTRK1, NUTM1, PAK1, PALB2, PDGFRA, PIK3C3, PIK3CA, PIK3CB, PIK3CD, PIK3R1, PIK3R3, PLCG2, PLK2, POLD1, POLE, PPARG, PPP2R1A, PPP2R2A, PRDM1, PREX2, PRKN, PTCH1, PTEN, PTPRS, PTPRT, RAD51C, RAD51D, RAF1, RANBP2, RASA1, RB1, RECQL4, REL, RHEB, RICTOR, RIT1, RNF43, ROS1, RPS6KA4, RPS6KB1, RPTOR, RUNX1, RUNX1T1, SDHA, SDHD, SETBP1, SETD2, SF3B1, SH2B3, SHQ1, SLIT2, SLX4, SMAD2, SMARCA4, SMC1A, SOX17, SPEN, SPOP, SPTA1, STAG1, STAG2, STAT4, STAT5A, STAT5B, TAF1, TBX3, TCF7L2, TENT5C, TET1, TFE3, TGFBR2, TMEM127, TOP2A, TP53, TRAF7, TSC1, TSHR, WT1, XIAP, XPO1, XRCC2, YES1, ZFHX3, ZNF217, ZRSR2
Column: 13073_2022_1104_MOESM6_ESM.xlsx-HLBCvsHLMC-gene
Caption: HLBCs-1 were more like HER2-negative BCs than HLBCs-2N and HLBCs-2E (0 vs 3 vs **6**)  Additional file 6: Table S4. P-values for mutation distribution comparison between HLBCs and MSKCC Cohorts

Genes (231): ABL2, ACVR1B, ADGRA2, AKT1, ALK, AMER1, ANKRD11, APC, ARAF, ARFRP1, ARID1A, ARID1B, ARID2, ASXL1, ASXL2, ATM, ATR, ATRX, AXL, BAP1, BARD1, BCL2L11, BCL2L2, BCL6, BCOR, BCORL1, BCR, BRCA2, BRD4, BRIP1, BTK, CALR, CARD11, CARNS1, CASKIN1, CBFB, CBL, CCND3, CDH1, CDK12, CDKN1A, CDKN2A, CHD2, CHD4, COP1, CREBBP, CTCF, CTNNA1, CUX1, CYLD, DDR2, DDX41, DICER1, DNASE1, DNMT3B, DOT1L, EGFR, EIF4A2, EIF5A, EMSY, EP300, EPHA7, EPHB1, ERBB2, ERBB3, ERCC2, ERCC4, ESR1, ETS1, ETV5, FANCA, FANCC, FANCD2, FANCF, FAT1, FGF19, FGF2, FGF5, FLCN, FLT1, FLT3, FLT4, FOXA1, FOXL2, FUBP1, GABRA6, GATA1, GATA3, GATA4, GNAS, GRIN2A, H2AC7, H2BC3, H3-3A, H3-4, HOXB13, HSD3B1, HSP90AA1, IDH2, IGF1, IGF1R, IKBKE, IL7R, INPP4A, IRS2, JAK1, JAK3, KAT6A, KDM5A, KDM5C, KDM6A, KEL, KIT, KMT2A, LAMP1, LATS1, LATS2, LRP1B, LZTR1, MAGI2, MAP2K4, MAP3K1, MAP3K13, MAP3K4, MED12, MGA, MLH1, MLLT3, MPL, MSH2, MSH3, MSH6, MST1R, MYB, MYCN, NBN, NCOR1, NF1, NF2, NFE2L2, NOTCH1, NOTCH2, NOTCH3, NOTCH4, NRG1, NTRK1, NUTM1, PAK1, PALB2, PDGFRA, PIK3C3, PIK3CA, PIK3CB, PIK3CD, PIK3R1, PIK3R3, PLCG2, PLK2, POLD1, POLE, PPARG, PPP2R1A, PPP2R2A, PRDM1, PREX2, PRKDC, PRKN, PTCH1, PTEN, PTPRS, PTPRT, RAD51C, RAD51D, RAF1, RANBP2, RASA1, RB1, RECQL4, REL, RHEB, RICTOR, RIT1, RNF43, ROS1, RPS6KA4, RPS6KB1, RPTOR, RUNX1, RUNX1T1, SDHA, SDHD, SETBP1, SETD2, SF3B1, SH2B3, SHQ1, SLIT2, SLX4, SMAD2, SMARCA4, SMC1A, SOX17, SPEN, SPOP, SPTA1, STAG1, STAG2, STAT4, STAT5A, STAT5B, TAF1, TBX3, TCF7L2, TENT5C, TET1, TFE3, TGFBR2, TMEM127, TOP2A, TP53, TRAF7, TSC1, TSHR, WT1, XIAP, XPO1, XRCC2, YES1, ZFHX3, ZNF217, ZRSR2
Column: 13073_2022_1104_MOESM6_ESM.xlsx-HLBCvs3UC-gene
Caption: HLBCs-1 were more like HER2-negative BCs than HLBCs-2N and HLBCs-2E (0 vs 3 vs **6**)  Additional file 6: Table S4. P-values for mutation distribution comparison between HLBCs and MSKCC Cohorts

Genes (230): ABL2, ACVR1B, ADGRA2, AKT1, ALK, AMER1, ANKRD11, APC, ARAF, ARFRP1, ARID1A, ARID1B, ARID2, ASXL1, ASXL2, ATM, ATR, ATRX, AXL, BAP1, BCL2L11, BCL2L2, BCL6, BCOR, BCORL1, BCR, BRCA2, BRD4, BRIP1, BTK, CALR, CARD11, CARNS1, CASKIN1, CBFB, CBL, CCND3, CDH1, CDK12, CDKN1A, CDKN2A, CHD2, CHD4, COP1, CREBBP, CTCF, CTNNA1, CUX1, CYLD, DDR2, DDX41, DICER1, DNASE1, DNMT3B, DOT1L, EGFR, EIF4A2, EIF5A, EMSY, EP300, EPHA7, EPHB1, ERBB2, ERBB3, ERCC2, ERCC4, ESR1, ETS1, ETV5, FANCA, FANCC, FANCD2, FANCF, FAT1, FGF19, FGF2, FGF5, FLCN, FLT1, FLT3, FLT4, FOXA1, FOXL2, FUBP1, GABRA6, GATA1, GATA3, GATA4, GNAS, GRIN2A, H2AC7, H2BC3, H3-3A, H3-4, HOXB13, HSD3B1, HSP90AA1, IDH2, IGF1, IGF1R, IKBKE, IL7R, INPP4A, IRS2, JAK1, JAK3, KAT6A, KDM5A, KDM5C, KDM6A, KEL, KIT, KMT2A, LAMP1, LATS1, LATS2, LRP1B, LZTR1, MAGI2, MAP2K4, MAP3K1, MAP3K13, MAP3K4, MED12, MGA, MLH1, MLLT3, MPL, MSH2, MSH3, MSH6, MST1R, MYB, MYCN, NBN, NCOR1, NF1, NF2, NFE2L2, NOTCH1, NOTCH2, NOTCH3, NOTCH4, NRG1, NTRK1, NUTM1, PAK1, PALB2, PDGFRA, PIK3C3, PIK3CA, PIK3CB, PIK3CD, PIK3R1, PIK3R3, PLCG2, PLK2, POLD1, POLE, PPARG, PPP2R1A, PPP2R2A, PRDM1, PREX2, PRKDC, PRKN, PTCH1, PTEN, PTPRS, PTPRT, RAD51C, RAD51D, RAF1, RANBP2, RASA1, RB1, RECQL4, REL, RHEB, RICTOR, RIT1, RNF43, ROS1, RPS6KA4, RPS6KB1, RPTOR, RUNX1, RUNX1T1, SDHA, SDHD, SETBP1, SETD2, SF3B1, SH2B3, SHQ1, SLIT2, SLX4, SMAD2, SMARCA4, SMC1A, SOX17, SPEN, SPOP, SPTA1, STAG1, STAG2, STAT4, STAT5A, STAT5B, TAF1, TBX3, TCF7L2, TENT5C, TET1, TFE3, TGFBR2, TMEM127, TOP2A, TP53, TRAF7, TSC1, TSHR, WT1, XIAP, XPO1, XRCC2, YES1, ZFHX3, ZNF217, ZRSR2
Column: 13073_2022_1104_MOESM6_ESM.xlsx-HLBCvs3MC-gene; 13073_2022_1104_MOESM6_ESM.xlsx-HLBC2Nvs0UC-gene
Caption: HLBCs-1 were more like HER2-negative BCs than HLBCs-2N and HLBCs-2E (0 vs 3 vs **6**)  Additional file 6: Table S4. P-values for mutation distribution comparison between HLBCs and MSKCC Cohorts

Genes (404): ABL1, ACVR1, ACVR1B, AKT1, AKT2, AKT3, ALK, ALOX12B, AMER1, ANKRD11, APC, AR, ARAF, ARID1A, ARID1B, ARID2, ARID5B, ASXL1, ASXL2, ATM, ATR, ATRX, AURKA, AXIN1, AXIN2, AXL, B2M, BAP1, BARD1, BCL2L11, BCL6, BCOR, BCR, BIRC3, BLM, BMPR1A, BRAF, BRCA1, BRCA2, BRD4, BRIP1, BTK, CALR, CARD11, CARNS1, CBFB, CBL, CCND1, CCND2, CCND3, CD274, CD276, CD79A, CDC42, CDC73, CDH1, CDK12, CDK4, CDK6, CDK8, CDKN1A, CDKN1B, CDKN2A, CEBPA, CHD4, CHEK2, CIC, COP1, CREBBP, CRLF2, CSDE1, CSF1R, CTCF, CTNNA1, CTNNB1, CUL3, CUX1, CXCR4, DAXX, DCUN1D1, DDR2, DDX41, DICER1, DIS3, DNAJB1, DNMT1, DNMT3A, DNMT3B, DOT1L, DROSHA, E2F3, EGFL7, EGFR, EIF4A2, EIF5A, ELOC, EMSY, EP300, EPAS1, EPCAM, EPHA3, EPHA5, EPHA7, EPHB1, ERBB2, ERBB3, ERBB4, ERCC2, ERCC3, ERCC4, ERCC5, ERF, ERG, ERRFI1, ESR1, ETS1, ETV1, ETV5, ETV6, EZH2, FANCA, FANCC, FAT1, FBXW7, FGF2, FGF3, FGF4, FGFR1, FGFR2, FGFR3, FGFR4, FH, FIP1L1, FLCN, FLT1, FLT3, FLT4, FOXA1, FOXO1, FOXP1, FUBP1, FYN, GATA1, GATA3, GATA4, GLI1, GNAS, GPS2, GREM1, GRIN2A, GSK3B, H1-2, H2AC7, H2BC3, H2BC5, H3-3A, H3-4, H3-5, H3C1, H3C11, H3C12, H3C2, H3C4, H3C7, H3C8, HGF, HLA-A, HNF1A, HRAS, HSD3B1, ID3, IDH1, IDH2, IFNGR1, IGF1, IGF1R, IKBKE, IKZF1, IL7R, INHA, INPP4A, INPP4B, INPPL1, INSR, IRF4, IRS1, IRS2, JAK1, JAK2, JAK3, JUN, KAT6A, KDM5A, KDM5C, KDM6A, KDR, KEAP1, KEL, KIT, KLF4, KMT2A, KMT2C, KNSTRN, KRAS, LATS1, LATS2, LMO1, LRP1B, LZTR1, MALT1, MAP2K1, MAP2K2, MAP2K4, MAP3K1, MAP3K13, MAPK1, MAPK3, MAX, MDC1, MDM2, MDM4, MED12, MEF2B, MEN1, MET, MGA, MITF, MLH1, MLLT3, MPL, MRE11, MSH2, MSH3, MSH6, MSI1, MST1, MST1R, MTOR, MUTYH, MYC, MYCL, MYCN, MYD88, MYOD1, NBN, NCOA3, NCOR1, NEGR1, NF1, NF2, NFE2L2, NFKBIA, NKX2-1, NKX3-1, NOTCH1, NOTCH2, NOTCH3, NOTCH4, NRAS, NRG1, NSD1, NSD3, NTRK1, NTRK2, NTRK3, NUP93, PAK1, PAK5, PALB2, PARP1, PAX5, PBRM1, PDCD1, PDGFRA, PDGFRB, PGR, PHOX2B, PIK3C2G, PIK3C3, PIK3CA, PIK3CB, PIK3CD, PIK3CG, PIK3R1, PIK3R2, PIK3R3, PIM1, PLCG2, PLK2, PMS1, PMS2, PNRC1, POLD1, POLE, PPARG, PPM1D, PPP2R1A, PPP2R2A, PPP6C, PRDM1, PRDM14, PREX2, PRKAR1A, PRKDC, PRKN, PTCH1, PTEN, PTPN11, PTPRD, PTPRS, PTPRT, RAC1, RAD21, RAD50, RAD51B, RAD51C, RAD51D, RAD52, RAD54L, RAF1, RANBP2, RARA, RASA1, RB1, RBM10, RECQL4, REL, RET, RHEB, RHOA, RICTOR, RNF43, ROS1, RPS6KA4, RPTOR, RRAS2, RUNX1, SDHA, SDHB, SESN3, SETBP1, SETD2, SF3B1, SH2D1A, SHQ1, SLX4, SMAD2, SMAD4, SMARCA4, SMARCB1, SMARCD1, SMO, SOCS1, SOS1, SOX17, SOX2, SOX9, SPEN, SPOP, SPRED1, SPTA1, SRC, SRSF2, STAG2, STAT3, STAT5A, STAT5B, STK11, STK40, SUFU, SUZ12, SYK, TAP2, TBX3, TCF7L2, TEK, TERT, TET1, TET2, TGFBR1, TGFBR2, TMEM127, TNFAIP3, TNFRSF14, TOP1, TOP2A, TP53, TP63, TRAF2, TRAF7, TSC1, TSC2, TSHR, U2AF1, UPF1, VHL, WT1, XIAP, XPO1, YAP1, YES1, ZFHX3, ZNF217, ZRSR2
Column: 13073_2022_1104_MOESM6_ESM.xlsx-HLBC1vs0UC-gene
Caption: HLBCs-1 were more like HER2-negative BCs than HLBCs-2N and HLBCs-2E (0 vs 3 vs **6**)  Additional file 6: Table S4. P-values for mutation distribution comparison between HLBCs and MSKCC Cohorts

Genes (360): ABL1, ACVR1, ACVR1B, AKT1, AKT2, AKT3, ALK, ALOX12B, AMER1, ANKRD11, APC, AR, ARAF, ARID1A, ARID1B, ARID2, ARID5B, ASXL1, ASXL2, ATM, ATR, ATRX, AURKA, AXIN2, AXL, B2M, BAP1, BARD1, BCL2L11, BCL6, BCOR, BCR, BIRC3, BLM, BMPR1A, BRAF, BRCA1, BRCA2, BRD4, BRIP1, BTK, CALR, CARD11, CARNS1, CBFB, CCND1, CCND2, CCND3, CD274, CD276, CDC42, CDC73, CDH1, CDK12, CDK4, CDK6, CDK8, CDKN1A, CDKN1B, CDKN2A, CEBPA, CHD4, CHEK2, CIC, COP1, CREBBP, CSF1R, CTCF, CTNNA1, CTNNB1, CUX1, DCUN1D1, DDR2, DDX41, DICER1, DIS3, DNAJB1, DNMT1, DNMT3A, DNMT3B, DOT1L, EGFL7, EGFR, EIF4A2, EIF5A, ELOC, EMSY, EP300, EPAS1, EPHA3, EPHA5, EPHB1, ERBB2, ERBB3, ERBB4, ERCC2, ERCC3, ERCC4, ERCC5, ERF, ERG, ERRFI1, ESR1, ETS1, ETV1, ETV5, ETV6, EZH2, FANCA, FANCC, FAT1, FBXW7, FGF2, FGF4, FGFR1, FGFR2, FGFR3, FGFR4, FIP1L1, FLCN, FLT1, FLT3, FLT4, FOXA1, FOXO1, FOXP1, FUBP1, FYN, GATA1, GATA3, GATA4, GLI1, GNAS, GPS2, GRIN2A, GSK3B, H1-2, H2AC7, H2BC3, H3-3A, H3-4, H3C1, H3C11, H3C2, H3C4, H3C7, H3C8, HGF, HNF1A, HRAS, HSD3B1, IDH1, IDH2, IFNGR1, IGF1, IGF1R, IKBKE, IKZF1, IL7R, INPP4A, INSR, IRF4, IRS1, IRS2, JAK1, JAK2, JAK3, JUN, KAT6A, KDM5A, KDM5C, KDM6A, KDR, KEL, KIT, KLF4, KMT2A, KMT2C, KNSTRN, KRAS, LATS2, LMO1, LRP1B, LZTR1, MALT1, MAP2K4, MAP3K1, MAP3K13, MAPK1, MDC1, MDM2, MDM4, MED12, MEN1, MET, MGA, MITF, MLH1, MLLT3, MPL, MRE11, MSH2, MSH3, MSH6, MST1, MST1R, MTOR, MUTYH, MYC, MYCN, MYD88, MYOD1, NBN, NCOA3, NCOR1, NF1, NFE2L2, NFKBIA, NKX2-1, NOTCH1, NOTCH2, NOTCH3, NOTCH4, NRAS, NRG1, NSD1, NSD3, NTRK1, NTRK3, NUP93, PAK1, PAK5, PALB2, PARP1, PAX5, PBRM1, PDCD1, PDGFRA, PDGFRB, PGR, PHOX2B, PIK3C2G, PIK3C3, PIK3CA, PIK3CB, PIK3CG, PIK3R1, PIK3R2, PIK3R3, PIM1, PLCG2, PLK2, PNRC1, POLD1, POLE, PPARG, PPM1D, PPP2R1A, PPP2R2A, PRDM1, PRDM14, PRKDC, PRKN, PTCH1, PTEN, PTPN11, PTPRD, PTPRS, PTPRT, RAC1, RAD50, RAD51B, RAD51C, RAD51D, RAD54L, RAF1, RANBP2, RARA, RASA1, RB1, RBM10, RECQL4, REL, RET, RHEB, RHOA, RICTOR, RNF43, ROS1, RPS6KA4, RPTOR, RRAS2, RUNX1, SDHA, SDHB, SESN3, SETBP1, SETD2, SF3B1, SH2D1A, SHQ1, SLX4, SMAD2, SMAD4, SMARCA4, SMARCB1, SMARCD1, SMO, SOCS1, SOS1, SOX17, SOX2, SOX9, SPEN, SPOP, SPRED1, SPTA1, SRC, SRSF2, STAG2, STAT3, STAT5A, STAT5B, STK11, STK40, SUFU, SUZ12, SYK, TAP2, TBX3, TCF7L2, TEK, TERT, TET1, TET2, TGFBR1, TGFBR2, TMEM127, TNFAIP3, TNFRSF14, TOP1, TOP2A, TP53, TP63, TRAF2, TRAF7, TSC1, TSC2, TSHR, U2AF1, UPF1, VHL, WT1, XIAP, XPO1, YAP1, YES1, ZFHX3, ZNF217, ZRSR2
Column: 13073_2022_1104_MOESM6_ESM.xlsx-HLBC1vs0MC-gene
Caption: HLBCs-1 were more like HER2-negative BCs than HLBCs-2N and HLBCs-2E (0 vs 3 vs **6**)  Additional file 6: Table S4. P-values for mutation distribution comparison between HLBCs and MSKCC Cohorts

Paper: PMC9426037 (part 1 of 2)
